Source: Rummagene, which extracts columns of genes from supplementary tables. Genes are given as human symbols even where the study used another organism, and not in the table's order.

Genes (60): STRN3 SHISA2 PGM2L1 NTN1 FAM114A1 RNF222 SPTY2D1 RHEX CROT CFAP100 LIG4 SSB LRRC32 ALS2CL ATF3 TCF12 TMEM139 VWA7 MINDY3 TFB1M BNIP1 LBX2 PSORS1C2 UEVLD SLC16A14 H2AC11 USP6NL SYNE4 GPRASP2 RAD51B CD164L2 AHI1 GPC1 ZBTB35 PIBF1 PIMREG ABCE1 CGAS ZRANB3 AMOTL2 HELB MAN1B1 ITGB1BP2 NOC3L PRICKLE4 SNTB2 PPP1R13B CHST1 KIAA1549 HEY1 MLXIPL SPMAP2 SARM1 REST ADAM11 GGT6 SNCA ICA1 DBX2 RBPJL
Column: 12917_2023_3789_MOESM6_ESM.docx-0-Gene_name
Caption: 0.05, the DEGs were identified. A total of 990 DEGs (934 referenced genes and 5**6**)  Additional file 6. The list of top 50 upregulated and downregulated DEGs

Genes (45): JAK1 NLRP1 UBR5 BCL2 CASP9 CXCR2 SP1 SNAP23 PRKCB UBE3A RIPK1 UBE4A STING1 ITPR2 TBXAS1 CGAS NFKBIA NLRP6 TRIP12 ROCK1 ITGAV GP6 ARHGAP35 VWF VDAC2 HERC3 APBB1IP GNG10 NFATC3 BTK TAB2 MUL1 STIM1 GUCY1A1 GNG11 MDM2 MSL2 ITGA2B TBXA2R DNM1L NEK7 PIK3R1 YWHAE ROCK2 TP53BP1
Column: 12917_2023_3789_MOESM7_ESM.docx-0-Gene-name
Caption: the 990 DEGs were classified to identify the pathways in which they participated. Signal-transduction (**7**)  Additional file 7. The Gene information of platelet-related in KEGG and GO analysis

Paper: PMC10717932
